Paper: PMC10326062
Source: Rummagene, which extracts columns of genes from supplementary tables. Genes are given as human symbols even where the study used another organism, and not in the table's order.

Column: 41525_2023_358_MOESM3_ESM.xlsx-BLCA-PanCan_mCluster
Caption: Supplementary Table 3
Genes (7): C12orf57 C2 C3 C5 C6 C7 PLAC8

Column: 41525_2023_358_MOESM3_ESM.xlsx-BRCA-PanCan_mCluster
Caption: Supplementary Table 3
Genes (7): C12orf57 C2 C4A C5 C6 C7 C9

Column: 41525_2023_358_MOESM3_ESM.xlsx-CESC-PanCan_mCluster
Caption: Supplementary Table 3
Genes (5): C12orf57 C3 C4A C5 C7

Column: 41525_2023_358_MOESM3_ESM.xlsx-ESCA-PanCan_mCluster
Caption: Supplementary Table 3
Genes (5): C12orf57 C3 C5 C6 C7

Column: 41525_2023_358_MOESM3_ESM.xlsx-KIRC-PanCan_mCluster
Caption: Supplementary Table 3
Genes (6): C12orf57 C2 C6 C7 C9 PLAC8

Column: 41525_2023_358_MOESM3_ESM.xlsx-LUAD-PanCan_mCluster
Caption: Supplementary Table 3
Genes (5): C12orf57 C5 C6 C7 SUPT20H

Column: 41525_2023_358_MOESM3_ESM.xlsx-LUSC-PanCan_mCluster; 41525_2023_358_MOESM3_ESM.xlsx-SKCM-PanCan_mCluster
Caption: Supplementary Table 3
Genes (5): C12orf57 C2 C5 C6 C7

Column: 41525_2023_358_MOESM3_ESM.xlsx-PAAD-PanCan_mCluster
Caption: Supplementary Table 3
Genes (5): C2 C3 C5 C6 C7

Column: 41525_2023_358_MOESM3_ESM.xlsx-STAD-PanCan_mCluster
Caption: Supplementary Table 3
Genes (6): C12orf57 C3 C4A C5 C6 C7

Column: 41525_2023_358_MOESM3_ESM.xlsx-UCEC-PanCan_mCluster
Caption: Supplementary Table 3
Genes (7): C12orf57 C3 C4A C5 C6 C7 C9
